Paper: PMC6696416
Gene lists read by software from the paper's tables and supplementary files (Rummagene). Names were converted to human gene symbols, whatever the organism studied; row order is not kept.

Column: ijms-20-03818.nxml--Gene_Symbol
Caption: The functional role of the significant genes in this panel are presented in **Table 6**  Functional relevance of genes that were significantly associated with OS in CRC patientsYWHABMCM4DPP7/2FBXO46LRRC59
Genes (16): AGFG1, CHEK1, DLAT, DSG2, E2F1, FAM50A, FBXO46, ITGA5, KDM4B, LRRC59, MCM4, PBXIP1, PCMT1, PI4K2B, SLAMF6, YWHAB
